Source: Rummagene, which extracts columns of genes from supplementary tables. Genes are given as human symbols even where the study used another organism, and not in the table's order.

Genes (8): CCL2 CCL5 CXCL10 IL13 IL15 IL17A IL6 IL9
Column: 12974_2022_Article_2643.nxml--Brain_cytokine_statistics
Caption: Since cytokine release is commonly associated with blast trauma [**2**]  Statistical analysis of cytokine levels in brain lysateAnalyteIL-1aIL-6IL-9IL-13IL-15IL-17G-CSFINF-yIP-10MKCMCP-1RANTES

Paper: PMC9719647
